Paper: PMC9587949
Source: Rummagene, which extracts columns of genes from supplementary tables. Genes are given as human symbols even where the study used another organism, and not in the table's order.

Column: 10620_2022_7387_MOESM1_ESM.docx-2-Gene; 10620_2022_7387_MOESM1_ESM.docx-4-Unnamed_0; 10620_2022_Article_7387.nxml--Pathogenic_variant
Caption: Supplementary file1 (DOCX 35 kb)
Genes (10): ATM, BRCA1, BRCA2, CDH1, FH, HOXB13, MITF, PALB2, RECQL4, SDHA
